Gene lists read by software from the paper's tables and supplementary files (Rummagene). Names were converted to human gene symbols, whatever the organism studied; row order is not kept.

Genes (10): BCL2L1, CDK1, HIF1A, HSP90AA1, HSP90B1, NAE1, PLA2G4A, PTGS2, SCARB1, STAT1
Column: 41598_2023_Article_29207.nxml--Gene_symbol
Caption: by analyzing the GSE75819 dataset to identify the relationship between up- and down-regulated genes. 163**2**  10 intersection genes of drug prediction targets, vitiligo and COVID-19PTGS2CDK1STAT1BCL2L1SCARB1HIF1ANAE1PLA2G4AHSP90AA1HSP90B1

Paper: PMC9993359
